Paper: PMC12429833
Gene lists read by software from the paper's tables and supplementary files (Rummagene). Names were converted to human gene symbols, whatever the organism studied; row order is not kept.

Column: ijms-26-08618.nxml-Table_A2-Gene_Name_Abbreviation
Genes (13): ACTB ATXN1 BRMS1L COL19A1 CPEB3 DNAJB9 DOCK4 KIF3B MCM7 NEDD4L PTPRJ RBL2 SMAD7
